Source: Rummagene, which extracts columns of genes from supplementary tables. Genes are given as human symbols even where the study used another organism, and not in the table's order.

Genes (6): SH2B3 JADE2 SLC11A1 GGA2 MYRF MAF
Column: 41698_2022_Article_281.nxml--Encode_gene
Caption: Among the **1**  SNPs associated with lung cancer risk discovered in TRICL-ILLCO consortia and validated in OncoArray datasetMAFJADE2GGA2MYRFLOC105374536SH2B3SLC11A1

Paper: PMC9247007
